Gene lists read by software from the paper's tables and supplementary files (Rummagene). Names were converted to human gene symbols, whatever the organism studied; row order is not kept.

Genes (2415): AARS2 AARSD1 ABCA1 ABCA10 ABCA5 ABCB6 ABCC1 ABCC10 ABCC4 ABCC5 ABCD3 ABCD4 ABCF3 ABHD14A-ACY1 ABHD3 ABHD4 ABI1 ABI2 ABI3BP ABLIM1 ABRAXAS1 ABTB1 ACAA1 ACACA ACACB ACAD10 ACADM ACADVL ACBD4 ACOT9 ACOX1 ACP1 ACSF2 ACSS2 ACTB ACTG1 ACTN1 ACTN4 ACTR2 ACTR8 ACY1 ACYP1 ADAM15 ADAM17 ADAMTS17 ADCK2 ADCY4 ADD1 ADD3 ADGRA2 ADGRA3 ADGRL2 ADIPOR1 ADIRF AFDN AFF1 AFG2B AFMID AGAP1 AGFG1 AGPAT3 AGTPBP1 AHDC1 AHI1 AIFM1 AIG1 AIMP2 AKAP11 AKAP13 AKAP9 AKIP1 AKR1A1 AKR1E2 AKT2 AKTIP ALAD ALDH7A1 ALDOA ALG1 ALG11 ALG12 ALG13 ALG5 ALG6 ALG9 ALKBH3 ALKBH6 ALMS1 ALS2 AMACR AMMECR1L AMN1 AMOTL1 AMY2B ANAPC11 ANAPC16 ANAPC5 ANAPC7 ANK2 ANKRD10 ANKRD11 ANKRD12 ANKRD13A ANKRD17 ANKRD23 ANKRD26 ANKRD28 ANKRD36 ANKRD36B ANKRD36C ANKRD39 ANKRD54 ANKRD9 ANKS1A ANKZF1 ANO6 ANXA11 ANXA2 ANXA4 ANXA6 ANXA7 AOPEP AP1B1 AP1G1 AP1S2 AP2A1 AP2B1 AP2M1 AP3B1 AP3S1 AP3S2 AP4E1 AP4M1 APBB2 APC APEH APH1A APLF APLP2 APP APTX ARF3 ARFGAP2 ARFIP1 ARFIP2 ARHGAP17 ARHGAP21 ARHGAP32 ARHGEF1 ARHGEF10L ARHGEF11 ARHGEF12 ARHGEF2 ARHGEF25 ARHGEF40 ARHGEF6 ARHGEF7 ARHGEF9 ARID1B ARID5A ARIH2 ARL1 ARL6IP4 ARMC10 ARMC8 ARNT ARPC4 ARPP19 ARRB1 ARV1 ASAP1 ASB8 ASCC1 ASL ASPH ASPSCR1 ATAD2B ATE1 ATG10 ATG16L1 ATG4B ATG4C ATG7 ATG9A ATOX1 ATP13A3 ATP1B3 ATP2B1 ATP2B4 ATP5F1C ATP5F1D ATP5MC1 ATP5MF ATP5PD ATP6V1E1 ATP6V1H ATP7A ATP8A1 ATP9B ATRIP ATRX ATXN2 ATXN3 ATXN7 AUP1 B4GALT3 BABAM1 BABAM2 BACE1 BAG6 BAHCC1 BAHD1 BANF1 BAZ1A BAZ2B BBIP1 BBS1 BBS4 BBX BCAP31 BCAS2 BCAS3 BCKDK BCL2L11 BCL2L12 BCL2L13 BCL7B BCL9 BCL9L BCLAF1 BCS1L BDH2 BECN1 BEND5 BEX3 BIN1 BIRC6 BLCAP BLOC1S5 BLTP1 BLTP2 BLZF1 BMAL1 BMF BMPER BNIP2 BOD1 BPNT2 BPTF BRAF BRAT1 BRCA1 BRCC3 BRD10 BRD2 BRD7 BRD8 BRF1 BSDC1 BTBD1 BTF3L4 BTRC BZW1 C11orf58 C1QA C1RL C1orf52 C2CD2L C2CD3 C2CD5 C2orf76 C5orf22 C8orf58 CA11 CAB39L CABIN1 CACNA2D1 CACNB1 CALD1 CALM2 CALU CAMK2D CAMK2G CAMSAP1 CAMSAP2 CAMTA2 CAPN2 CAPN3 CAPN7 CAPRIN1 CAPRIN2 CAPZB CARD8 CARF CARM1 CARS1 CASK CASP8 CAST CBR4 CBX1 CBX7 CC2D1B CCDC125 CCDC14 CCDC28B CCDC32 CCDC66 CCDC7 CCDC88A CCDC90B CCDC91 CCM2 CCNC CCNDBP1 CCNH CCNI CCNL1 CCNL2 CCNQ CCNT2 CCNY CCPG1 CCSER2 CCT3 CCT7 CD151 CD163 CD302 CD34 CD44 CD46 CD58 CD59 CD99 CDC16 CDC27 CDC37 CDC42BPA CDC42BPB CDC42SE1 CDC73 CDIN1 CDK10 CDK11B CDK16 CDK19 CDK2 CDK5RAP1 CDK5RAP2 CDKAL1 CDKN1C CEBPZOS CELF1 CELF2 CENPC CENPP CENPT CENPX CEP135 CEP164 CEP170 CEP192 CEP290 CEP295 CEP350 CEP57L1 CEP63 CEP70 CEP78 CEP85 CERS5 CERS6 CERT1 CFAP410 CFAP44 CFAP68 CFAP69 CFL2 CFLAR CGGBP1 CGRRF1 CHCHD5 CHCHD7 CHD2 CHD4 CHD6 CHD8 CHFR CHID1 CHMP1A CHMP3 CHP1 CHURC1 CIC CIPC CIRBP CIZ1 CKLF CLASP1 CLASP2 CLCN3 CLCN6 CLDN12 CLDND1 CLIP1 CLK1 CLK2 CLK4 CLN3 CLN6 CLPX CLSTN1 CLTA CLTB CLTC CLYBL CMC2 CNBP CNEP1R1 CNIH1 CNN2 CNOT10 CNOT7 CNOT8 CNPY3 CNST CNTRL CNTROB COA8 COG1 COG4 COL12A1 COL13A1 COL15A1 COL4A5 COL6A3 COLEC12 COMMD7 COP1 COPS3 COPS5 COPS7A COPZ1 COQ8B CORO1C COX11 COX16 CPEB2 CPEB3 CPLANE1 CPNE1 CPNE3 CPPED1 CPSF4 CPT1B CPTP CRAMP1 CRAT CREBBP CRELD1 CREM CRIM1 CROCC CRYZL1 CSAD CSDE1 CSNK1A1 CSNK1G1 CSNK2A1 CSPP1 CTBP2 CTDSPL2 CTIF CTNND1 CTSL CTTN CUL2 CUL3 CUTC CUX1 CWF19L1 CXXC1 CYB5R1 CYBC1 CYLD CYP2R1 DAB2 DALRD3 DAP3 DBI DBN1 DCAF10 DCAF11 DCAF5 DCAF6 DCAF8 DCAKD DCBLD1 DCN DCP1A DCTN1 DCTN4 DCUN1D2 DCXR DDB2 DDHD2 DDI2 DDR2 DDX1 DDX17 DDX19B DDX27 DDX39B DDX3X DDX41 DDX42 DDX5 DDX51 DDX55 DDX6 DDX60L DECR1 DEK DEMA1 DENND1B DENND2C DENND4C DEPDC5 DERA DERL2 DGAT1 DGCR6L DGLUCY DGUOK DHDDS DHPS DHRS1 DHX35 DIABLO DIAPH1 DIAPH2 DICER1 DIS3L DKC1 DLG1 DLG2 DMD DMPK DMTF1 DMWD DMXL1 DMXL2 DNAAF9 DNAJB4 DNAJC10 DNAJC16 DNAJC19 DNAJC21 DNAJC27 DNAJC8 DNM1L DNM2 DOCK1 DONSON DPF2 DPH5 DPM1 DPP8 DPY19L2 DPY19L4 DPY30 DRC4 DRG2 DROSHA DST DSTYK DTYMK DUS1L DUS3L DUSP11 DUSP3 DVL1 DYNC2H1 DYNLT1 DYRK1A DYRK4 DYSF DZIP1 DZIP3 E2F6 EAF2 EBPL EED EEF1D EFR3A EFTUD2 EGFL7 EGFLAM EGLN1 EHBP1 EHBP1L1 EHMT2 EI24 EIF2AK4 EIF2B5 EIF2D EIF2S2 EIF3E EIF3I EIF3L EIF3M EIF4A1 EIF4A2 EIF4B EIF4E2 EIF4E3 EIF4G2 EIF4G3 ELAC1 ELAPOR2 ELMO2 ELMOD3 ELOB ELOVL1 ELP2 ELP6 EMC4 EMD EMG1 EMP3 EMSY ENAH ENO1 ENOSF1 ENPP2 ENTPD5 ENTPD6 ENTR1 ENY2 EOGT EOLA2 EP400 EPB41 EPB41L2 EPB41L3 EPN1 EPN2 EPS15 EPS15L1 ERBIN ERC1 ERCC1 ERCC3 ERCC6L2 ERCC8 ERG ERI2 ERI3 ERO1A ETFA ETFRF1 ETHE1 EWSR1 EXD2 EXOC6 EXOC7 EXOSC3 EXOSC9 EYA3 EZH1 EZH2 FAAH FAHD2A FAHD2B FAM114A2 FAM120C FAM131A FAM135A FAM13A FAM149A FAM162A FAM168A FAM193A FAM193B FAM228B FAM229B FAM32A FAM3A FAM50A FANCG FANCL FANCM FARS2 FASTKD1 FASTKD4 FAXDC2 FBLN2 FBXL12 FBXO22 FBXO25 FBXO3 FBXO31 FBXO7 FBXW11 FDPS FECH FERMT2 FES FEZ2 FGD4 FGFR1 FGGY FHL1 FIGNL1 FIS1 FKBP10 FKBP7 FKTN FLAD1 FLNA FLNB FLOT1 FMNL3 FN1 FNBP1 FNDC3B FNTA FNTB FOXJ3 FOXN2 FOXN3 FPGT-TNNI3K FRMD4A FRS2 FRYL FSAF1 FSD1L FTO FTSJ1 FTSJ3 FUBP1 FUZ FXR1 FYRD1 FYTTD1 G3BP2 G6PD GAB1 GABARAPL1 GABPB1 GABPB2 GALK2 GALT GAN GANC GBA2 GBF1 GCFC2 GCOM1 GCSH GEMIN2 GFM1 GFPT1 GFPT2 GGA1 GGA3 GGCX GGPS1 GIGYF1 GIGYF2 GIPC1 GIT2 GKAP1 GLE1 GLMN GLMP GLRX3 GLS GLT8D1 GLUL GLYR1 GNAS GNB1 GNL3 GNPAT GOLGA2 GOLGA3 GOLGA4 GOLGA8A GOLGB1 GOLIM4 GOLM2 GON4L GOPC GOSR2 GPATCH11 GPATCH2L GPATCH4 GPATCH8 GPBP1 GPBP1L1 GPCPD1 GPD2 GPI GPNMB GPS1 GPS2 GPSM2 GRB10 GRHPR GRK2 GRN GSE1 GSK3B GSN GSTA4 GSTK1 GSTM4 GSTO1 GSTZ1 GTF2H2 GTF2H3 GTF2I GTF2IRD2B GTF3A GTF3C2 GTPBP10 GUCD1 GUK1 GXYLT2 H2AZ2 HAAO HACL1 HADHB HARS2 HAUS4 HBS1L HCFC1R1 HDAC3 HDAC4 HDAC6 HDHD5 HDIP1 HDLBP HEATR5A HEATR6 HECTD1 HEMK1 HERC1 HERPUD1 HERPUD2 HEXA HEXD HIBCH HIKESHI HLA-DMB HLCS HM13 HMG20B HMGCL HMGN1 HMGN3 HMGXB4 HNRNPA1 HNRNPC HNRNPD HNRNPDL HNRNPH1 HNRNPH3 HNRNPK HNRNPL HNRNPLL HNRNPM HOOK3 HP1BP3 HPS1 HPS4 HSCB HSD11B1L HSDL1 HSDL2 HSF1 HSF2 HSF4 HSPA9 HSPG2 HUWE1 HYCC2 HYI IAH1 IBTK ICA1L IDE IDH3A IDH3B IDH3G IDS IFFO2 IFI27L1 IFI44 IFNAR2-IL10RB IFRD1 IFT81 IFT88 IL17RC ILF3 ILK IMMP1L IMMT IMPA2 IMPDH2 INF2 ING3 ING4 INPP4A INPP4B INPP5B INPP5F INPP5K INPPL1 INSR INTS10 INTS13 INTS3 INTS6L INTS9 INVS IP6K2 IPO11 IPO7 IQCB1 IQGAP1 IRAK4 IRF7 ISCU ISOC2 IST1 ITCH ITGA7 ITGA9 ITGB1 ITGB3BP ITGB5 ITSN2 IVNS1ABP IWS1 JADE2 JARID2 JMJD8 KALRN KANSL2 KANSL3 KARS1 KAT6A KATNA1 KBTBD2 KCTD20 KCTD9 KDM1B KDM2A KDM4A KDM4C KDM5A KDM5C KDM6A KIAA0753 KIAA1191 KIAA1217 KIAA1328 KIAA1586 KIDINS220 KIF13A KIF16B KIF1B KIF20B KIF21A KITLG KLC1 KLHDC10 KLHDC2 KMT2C KMT2D KMT5B KNOP1 KPNA1 KRIT1 KSR1 KTN1 L3HYPDH L3MBTL2 LAMA2 LAMB1 LAMP2 LAMTOR2 LARP1 LARP4 LARP4B LARP7 LCLAT1 LCMT1 LCOR LCORL LDAF1 LEMD2 LEPROT LETMD1 LGALS1 LGMN LIAS LIG1 LIMA1 LIMCH1 LIMS1 LIN54 LMAN2L LMBR1 LMCD1 LMNA LMO7 LNPEP LNPK LONP2 LONRF1 LPIN1 LPIN2 LRCH3 LRIF1 LRIG3 LRP12 LRRC20 LRRC23 LRRC28 LRRC40 LRRFIP1 LRRFIP2 LRRK2 LSM2 LTAP1 LTBP1 LTBP4 LTN1 LUC7L3 LYRM1 LZIC LZTR1 MACF1 MACROH2A1 MAD1L1 MADD MALT1 MAN1B1 MAN2A2 MAN2B1 MAN2C1 MANBAL MAP2K2 MAP2K4 MAP2K7 MAP3K7 MAP4 MAP4K3 MAP4K4 MAPDA MAPK12 MAPK14 MAPK1IP1L MAPK3 MAPK9 MAPKAP1 MAPKAPK5 MARCHF2 MARCHF6 MARCHF7 MARCHF8 MARK2 MARK3 MARK4 MAST2 MAST4 MATCAP1 MATR3 MAU2 MBD1 MBD2 MBIP MBNL1 MBNL2 MBTD1 MBTPS1 MCCC1 MCEE MCFD2 MCL1 MCM3AP MCM8 MDM4 MDP1 MEAF6 MEAK7 MECR MED1 MED12 MED14 MED17 MED24 MEF2A MEF2C MEF2D MEIS1 MET METTL13 METTL15 METTL16 METTL17 METTL22 METTL25B METTL26 METTL3 METTL6 MFAP3 MFF MFGE8 MFN2 MFSD1 MFSD11 MFSD8 MGA MGRN1 MGST2 MIA2 MIB2 MICAL3 MICU1 MINDY3 MIOS MIPOL1 MITD1 MITF MKNK1 MKNK2 MLF1 MLH1 MLH3 MLLT10 MLLT6 MLST8 MMS19 MOB4 MON1A MON2 MORF4L2 MPDU1 MPDZ MPHOSPH9 MPI MPV17 MRE11 MRI1 MRNIP MRPL1 MRPL10 MRPL32 MRPL42 MRPL43 MRPL52 MRPS10 MRPS18B MRPS18C MRPS28 MRPS33 MRPS35 MRPS6 MRRF MRTFB MS4A6A MSI2 MSL1 MSRB3 MT1X MTA3 MTAP MTCH2 MTDH MTERF4 MTFR1 MTG1 MTHFSD MTMR1 MTMR12 MTMR14 MTMR2 MTMR3 MTNAP1 MTR MTRF1L MTRR MTSS1 MTUS1 MTX3 MUTYH MVK MXI1 MXRA7 MXRA8 MYCBP2 MYH10 MYL6 MYO18A MYO19 MYO1B MYO5C MYSM1 N4BP2 N4BP2L1 N4BP2L2 NAA25 NAA60 NAB1 NAB2 NACA NADK2 NAGLU NAP1L1 NAP1L4 NAV1 NBAS NBN NBPF1 NBPF14 NCBP2 NCKIPSD NCOA1 NCOA2 NCOA4 NCOR1 NCOR2 NDEL1 NDRG2 NDUFA10 NDUFA12 NDUFA3 NDUFA5 NDUFAF1 NDUFAF5 NDUFAF6 NDUFAF7 NDUFB5 NDUFS1 NDUFS2 NDUFS4 NDUFV3 NECAB3 NEDD1 NEDD4 NEDD4L NEK1 NEK11 NEK3 NEK7 NELFCD NEMF NEO1 NEURL4 NEXN NF1 NF2 NFAT5 NFATC3 NFE2L1 NFIB NFIC NFIX NGLY1 NHLRC3 NIBAN1 NIN NIPA2 NIPSNAP2 NIT2 NKAPD1 NKIRAS2 NME3 NOL10 NOL3 NOL8 NOL9 NOM1 NONO NOP56 NOP58 NOTCH2 NOTCH3 NPEPPS NPL NPRL2 NPRL3 NPTN NQO1 NQO2 NR2C1 NR2C2 NRDC NREP NRIP1 NRP1 NRSN2 NSMCE4A NSUN2 NSUN3 NSUN4 NSUN6 NT5C NT5C2 NT5C3A NTPCR NUCB2 NUDT2 NUDT22 NUDT5 NUDT9 NUMA1 NUP188 NUP214 NUP42 NUP50 NUP58 NUP62 NUP85 NUP98 NVL NXPE3 OARD1 OBSCN OBSL1 OCIAD1 OCIAD2 OCRL ODF2 ODF2L OFD1 OGA OGDH OGT OMA1 OPA1 OPHN1 ORC3 ORC4 OSBPL1A OSBPL2 OSBPL3 OSBPL6 OSBPL8 OSBPL9 OSGEP OSTF1 OTUD6B OXA1L OXNAD1 OXR1 P4HA1 P4HA2 PABPC1 PABPC4 PACRGL PACS2 PACSIN2 PACSIN3 PAK4 PALLD PALM PALM2AKAP2 PAN3 PAPOLA PAQR3 PARD3 PARG PARN PARP10 PARP12 PARP6 PARVB PATL1 PBRM1 PBX1 PCBP2 PCED1A PCM1 PCMT1 PCMTD1 PCNP PCNT PCYT2 PDCD10 PDCD2 PDCD6IP PDE10A PDE8A PDGFRB PDIA5 PDK1 PDLIM2 PDLIM3 PDLIM5 PDLIM7 PDP1 PDPR PDXDC1 PEAK1 PECAM1 PELO PEMT PER3 PES1 PEX19 PEX2 PEX26 PEX5 PFKFB3 PFKM PFN2 PGAP2 PGD PHACTR2 PHC1 PHF1 PHF11 PHF20 PHF20L1 PHF21A PHF23 PHF3 PHKA2 PHKB PHLDB1 PHLDB2 PHPT1 PHTF1 PHTF2 PHYKPL PIBF1 PICALM PICK1 PIGF PIGG PIGP PIGT PIGX PIK3C2A PIK3C3 PIKFYVE PILRB PIN4 PIP4P2 PIP5K1A PIR PKD1 PKIG PKM PKP4 PLA2G12A PLAGL1 PLD1 PLEC PLEKHA2 PLEKHA3 PLEKHA4 PLEKHB2 PLEKHM2 PLPP1 PLSCR1 PLSCR3 PLSCR4 PLXND1 PMS1 PNISR PNKP POC1B POFUT1 POFUT3 POGLUT1 POGZ POLB POLDIP3 POLG POLK POLL POLR3GL POMGNT2 POP5 POT1 PPA2 PPFIA1 PPFIBP1 PPFIBP2 PPHLN1 PPIE PPIL3 PPIP5K2 PPM1L PPM1M PPOX PPP1CC PPP1R12A PPP1R12B PPP2R2D PPP3CA PPP3CB PPP3CC PPP4C PPP4R2 PPP4R3A PPP6C PPP6R2 PPP6R3 PQBP1 PRDM2 PRDM5 PRELID3B PREPL PRIMPOL PRKAB2 PRKAG1 PRKAR2A PRKD3 PRKRA PRMT2 PRMT5 PRMT7 PRORP PRPF18 PRPF3 PRPF39 PRPF40A PRPSAP2 PRR14 PRRC2A PRRC2C PRUNE1 PSAP PSMA4 PSMA5 PSMC5 PSMD6 PSMD9 PSME1 PSME2 PSMG1 PSMG4 PTBP2 PTBP3 PTCD3 PTDSS2 PTGDS PTGES2 PTGES3 PTGES3L-AARSD1 PTGR1 PTK2 PTP4A3 PTPMT1 PTPN2 PTPN3 PTPN4 PTPRA PTPRE PTPRM PTPRS PTPRU PTS PUF60 PUM1 PUM2 PUS1 PUS7 PUS7L PVR PWWP2A PWWP3A PXK PXMP4 PXN QARS1 QKI QTMAN R3HDM1 R3HDM2 RAB11FIP5 RAB18 RAB28 RAB30 RAB34 RAB35 RAB3GAP1 RAB5C RAB5IF RAB6A RABEP1 RABEPK RABGAP1 RABGAP1L RABGGTA RAC1 RAD23A RAD51C RAD52 RAF1 RALGAPA1 RALGAPA2 RALGPS2 RALY RANBP10 RANGRF RAP1GDS1 RAPGEF1 RAPGEF2 RAPGEF6 RAPH1 RARS2 RASAL2 RASSF8 RAVER2 RB1CC1 RBBP6 RBBP8 RBBP9 RBFOX2 RBIS RBL1 RBL2 RBM19 RBM25 RBM26 RBM27 RBM3 RBM33 RBM38 RBM39 RBM41 RBM5 RBM6 RBMS2 RBMX RBPJ RBSN RC3H1 RC3H2 RCBTB2 RCOR3 RDH13 RECQL REEP3 RERE REV1 RFC1 RFC2 RFFL RFNG RFT1 RFXANK RGL2 RHBDF1 RHOBTB1 RHOC RHOQ RHOT1 RHOT2 RHOU RIC8A RIC8B RICTOR RIDA RIF1 RIGI RILPL1 RIMKLB RIOK1 RIOK3 RMC1 RMDN1 RMDN2 RMP64 RNF10 RNF115 RNF123 RNF126 RNF13 RNF14 RNF144B RNF146 RNF170 RNF181 RNF19A RNF217 RNF34 RNF38 RNF41 RNH1 RNLS RNMT RNPS1 RO60 ROCK1 RPAIN RPE RPGR RPL10 RPL13A RPL17 RPL21 RPL22L1 RPL41 RPL7L1 RPLP0 RPLP1 RPN2 RPP14 RPP21 RPRD1A RPS11 RPS12 RPS15A RPS16 RPS24 RPS25 RPS27 RPS5 RPS6KB2 RPS6KC1 RPUSD4 RRN3 RSAD1 RSRC1 RTCA RTN3 RTTN RUFY3 RUSF1 RWDD1 RWDD2B RYK SAMD4A SANBR SAP30BP SAP30L SAR1B SARAF SARNP SART3 SAT1 SATB1 SAXO6 SBNO1 SCAF11 SCAF8 SCAPER SCARB1 SCLT1 SCP2 SCRIB SDAD1 SDCCAG8 SDR39U1 SEC11A SEC14L1 SEC16A SEC24A SEC24B SEC24C SEC31A SEC61A2 SECISBP2 SECISBP2L SEH1L SELENBP1 SELENOH SELENON SEMA4C SEMA6C SENP1 SENP6 SENP7 SEPTIN2 SERBP1 SERINC1 SERPINB6 SESTD1 SETD3 SETD4 SETD5 SETDB2 SETX SF3B1 SFI1 SFXN4 SGCB SGCD SGCE SGSM2 SGSM3 SH3BP2 SH3D19 SH3KBP1 SH3PXD2A SH3YL1 SHFL SHMT2 SHPRH SHROOM4 SIDT2 SIGIRR SIK3 SIKE1 SIPA1L2 SIRT2 SIRT5 SKA2 SLAIN2 SLC12A2 SLC12A6 SLC16A4 SLC20A1 SLC22A17 SLC25A12 SLC25A13 SLC25A16 SLC25A26 SLC25A3 SLC25A32 SLC25A39 SLC27A1 SLC27A3 SLC2A11 SLC2A8 SLC30A6 SLC35A1 SLC35B1 SLC35B3 SLC35H1 SLC37A3 SLC38A10 SLC38A6 SLC38A9 SLC39A13 SLC39A9 SLC41A3 SLC44A2 SLC46A1 SLC4A7 SLC50A1 SLC66A2 SLC66A3 SLC67A2 SLC71A2 SLC7A6 SLC8B1 SLC9A9 SLC9B2 SLC9D1 SLFN12 SLMAP SLTM SMAD2 SMAD3 SMAP1 SMARCA1 SMARCA2 SMARCA4 SMARCAD1 SMARCAL1 SMARCC2 SMARCD1 SMC1A SMC2 SMC6 SMCHD1 SMG1 SMG5 SMG6 SMG7 SMG9 SMTN SMYD2 SMYD3 SNAPIN SNRNP48 SNRNP70 SNRPA1 SNRPB SNRPG SNRPN SNTB2 SNW1 SNX1 SNX13 SNX21 SNX6 SOCS7 SORBS1 SORBS3 SOS1 SP100 SP110 SPAG16 SPAG9 SPATA7 SPATS2 SPG11 SPG7 SPICE1 SPIDR SPIRE1 SPNS1 SPOP SPOUT1 SPRYD7 SPTAN1 SPTLC1 SRP54 SRP9 SRPX SRRM2 SRSF1 SRSF11 SRSF2 SRSF3 SRSF4 SRSF5 SRSF7 SSBP2 SSH2 SSRP1 SSX2IP ST3GAL1 ST3GAL3 ST3GAL5 ST6GALNAC4 ST7L STAB1 STAC3 STAG1 STAG2 STARD10 STARD3 STARD3NL STAT1 STAT5A STAU1 STAU2 STK16 STK25 STK40 STRADA STRBP STRN STRN3 STRN4 STUB1 STX18 STX8 STXBP5 STYXL1 SUCLG1 SUCO SUGT1 SULF1 SULF2 SUMF1 SUMF2 SUN1 SUN2 SUOX SUPT7L SUPV3L1 SVIL SYNC SYNE1 SYNE2 SYNJ1 SYNJ2BP SYNRG TAB2 TAB3 TACC1 TACC2 TAF12 TAF1D TAF2 TANC1 TANC2 TANGO2 TANK TARBP1 TARBP2 TARS3 TASOR2 TASP1 TATDN1 TATDN3 TAX1BP1 TBC1D1 TBC1D12 TBC1D14 TBC1D15 TBC1D17 TBC1D24 TBC1D25 TBC1D4 TBC1D5 TBC1D8 TBC1D9B TBCD TBCE TBCK TBL1XR1 TBL2 TCF25 TCF3 TCF4 TCF7L2 TCOF1 TCP1 TCP11L2 TCTN1 TCTN2 TDG TDRD3 TEAD2 TEAD3 TECR TEK TENM4 TENT2 TEPSIN TERF1 TET2 TFDP1 TFDP2 TFPI TGFBR3 THADA THAP6 THBS3 THOC2 THOC5 THOC6 TIA1 TIAL1 TIMM17B TIMM23B TIMM8A TJAP1 TJP1 TLE1 TLE2 TLE3 TLE4 TLN2 TM2D1 TM7SF2 TM7SF3 TMBIM1 TMBIM6 TMCC1 TMED2 TMEM106C TMEM11 TMEM117 TMEM120A TMEM126A TMEM128 TMEM129 TMEM134 TMEM14B TMEM161B TMEM164 TMEM167B TMEM175 TMEM176A TMEM184B TMEM185A TMEM214 TMEM222 TMEM245 TMEM248 TMEM263 TMEM38B TMEM39A TMEM59 TMEM69 TMEM70 TMEM80 TMEM98 TMLHE TMPO TMTC1 TMX3 TNFRSF19 TNFSF10 TNK2 TNPO1 TNPO2 TNRC6A TNS1 TNS3 TOE1 TOGARAM1 TOM1L2 TOP3A TOR2A TOR3A TP53I11 TP53I13 TPCN1 TPD52L2 TPM1 TPM2 TPM3 TPP2 TPR TPRA1 TPRKB TPT1 TRA2A TRAF3 TRAF3IP2 TRAPPC6B TRAPPC8 TRAPPC9 TRIM16 TRIM3 TRIM33 TRIM37 TRIM68 TRIP12 TRIP4 TRMT11 TRMT13 TRMT2B TRMT6 TRMU TRNAU1AP TRO TRPC1 TRPM7 TRPS1 TRPT1 TRRAP TSC2 TSC22D2 TSEN15 TSFM TSLIG1 TSNAX TSPAN17 TTC3 TTC31 TTC38 TTC7A TTI2 TTLL11 TTLL3 TTN TTYH3 TUBGCP4 TUBGCP5 TUG1 TULP4 TUSC3 TVP23B TVP23C TWNK TXN2 TXNDC16 TXNL1 TXNL4A TXNRD1 TYMP U2AF1L4 UBA2 UBA3 UBA52 UBAC2 UBAP2L UBE2D3 UBE2F UBE2G1 UBE2Q2 UBE3A UBE4A UBE4B UBFD1 UBL5 UBN1 UBQLN1 UBR2 UBR3 UBR4 UBR5 UBXN4 UCKL1 UEVLD UFD1 UFSP2 UIMC1 UNC13B UNC45A UNKL UPF3A UPRT UQCC1 UQCC6 UQCRH URB1 USO1 USP16 USP22 USP24 USP25 USP28 USP32 USP33 USP34 USP37 USP38 USP39 USP40 USP47 USP5 USP53 USP54 UST UTP4 UTP6 UVRAG VAPA VARS2 VCAN VCL VCPKMT VDAC2 VEGFA VEGFB VEZT VHL VIPAS39 VKORC1 VMP1 VPS13B VPS13D VPS26C VPS28 VPS29 VPS37A VPS39 VPS41 VPS72 VPS8 VRK1 VRK2 VRK3 VWA8 WARS1 WASHC2A WASHC2C WASHC3 WASHC4 WBP1 WDFY3 WDR11 WDR27 WDR35 WDR41 WDR45 WDR6 WDR7 WDR73 WDR75 WDR77 WHAMM WHR1 WIPI2 WNK1 WSB1 XAF1 XIAP XPNPEP1 XPO1 XPO4 XRN1 XRN2 XRRA1 YAF2 YBEY YBX1 YBX3 YEATS4 YIF1A YIPF1 YIPF4 YKT6 YLPM1 YME1L1 YTHDC1 YWHAB YWHAE YWHAZ YY1AP1 ZBTB2 ZBTB20 ZBTB43 ZC3H11A ZC3H13 ZC3H14 ZC3H7A ZCCHC10 ZCCHC17 ZCCHC2 ZCWPW2 ZDHHC16 ZDHHC17 ZDHHC21 ZDHHC4 ZEB1 ZFAND4 ZFAND5 ZFP62 ZFPL1 ZFX ZFYVE16 ZFYVE27 ZFYVE9 ZGPAT ZGRF1 ZHX3 ZKSCAN5 ZMYM1 ZMYM2 ZMYM4 ZMYM5 ZMYND11 ZNF106 ZNF134 ZNF136 ZNF138 ZNF140 ZNF141 ZNF17 ZNF202 ZNF226 ZNF227 ZNF232 ZNF248 ZNF253 ZNF254 ZNF264 ZNF267 ZNF276 ZNF280D ZNF3 ZNF30 ZNF302 ZNF33B ZNF346 ZNF347 ZNF354A ZNF426 ZNF43 ZNF431 ZNF461 ZNF462 ZNF471 ZNF473 ZNF480 ZNF484 ZNF507 ZNF512 ZNF518A ZNF528 ZNF529 ZNF532 ZNF559-ZNF177 ZNF562 ZNF568 ZNF571 ZNF573 ZNF577 ZNF586 ZNF589 ZNF592 ZNF606 ZNF608 ZNF615 ZNF616 ZNF621 ZNF638 ZNF639 ZNF641 ZNF655 ZNF664 ZNF678 ZNF680 ZNF692 ZNF7 ZNF706 ZNF786 ZNF791 ZNF827 ZNF84 ZNF875 ZNF91 ZNG1E ZSWIM7 ZZEF1
Column: DataSheet2.CSV--Supplementary_Table_S2_Differentially_alternative_spliced_genes
Caption: Click here for additional data file

Paper: PMC9478865 (part 1 of 2)
